Source: Rummagene, which extracts columns of genes from supplementary tables. Genes are given as human symbols even where the study used another organism, and not in the table's order.

Genes (1772): USH1C, WDR4, UBA5, GARS1, AURKA, CDC45, CCL5, SELP, FABP3, ST3GAL3, ESR1, INPP5E, CDK6, BMP7, XRCC6, DCX, NEXMIF, LZTR1, CYP2A6, PEX6, DHFR, ALDH2, PLAGL1, LRRC56, SIRT1, TP73, KCNA1, CSF1, HMGCR, NAGA, GPC3, SELE, BUB1B, GNRH1, ARSB, AKT1, GJA5, TCF4, SDHA, WDR73, NPHP4, PLOD1, GSTP1, PTS, HEXA, EIF2B5, MUC1, SORL1, RAD51B, BMP15, TRPV4, PDYN, DRD5, CACNA1A, CHCHD2, SLC25A13, BMI1, NDN, LGR4, LOX, NSD2, TNFSF10, CHI3L1, CLCN1, LIPA, ADA, KAT6B, GSTO1, ZFP57, C3AR1, MVP, ZMYND10, LPL, GAD2, AIF1, YAP1, TSHR, NPPA, NQO1, BMPR2, CDC42, NCF2, DLK1, EPHA2, GNRHR, RBP4, ALK, POR, ABCC8, SECISBP2, FNDC5, CBL, RUNX3, COMT, CSF2, F5, IFNGR1, IL11, GHR, CACNB4, HSPA5, PKD1, MAP2, PRKN, IGFALS, AR, SOX11, F13A1, CXCL5, COL1A2, PRKG1, PRRT2, ZMPSTE24, ENPP1, KMT2C, COX5A, LMNB2, ACTC1, FBN2, HLA-DQB1, PPARD, CACNA1H, TGFB2, TPP1, APBB1, CFI, CCNA2, OXT, NPHP1, DPYD, AIFM1, KISS1R, SMN2, GATA6, CR1, KRT7, RBFOX1, ACP1, FGF23, C4B, BMAL1, CEP290, MET, NPHP3, DISC1, AARS1, LACTB, ABCG5, NPAP1, MMP9, SDHD, TUBA1A, GRN, PEPD, DNAH8, AGT, ANGPT1, RELA, SMC3, PROP1, GUCY2D, ALDH1A1, PDE6A, COL3A1, RLBP1, ARX, CHM, DSC2, GCK, CNP, ATRX, IL6R, CAV1, RAD52, CD55, MDM2, WNT1, PRL, PIK3CA, IGFBP1, GLUL, GABRB3, PRPH2, APTX, MGMT, PROC, EGFR, ARID1B, GAP43, HUWE1, HTR2A, DNA2, HNF1A, TNFRSF1B, PDE4D, RP1L1, TREX1, FGFR3, CYBB, PLA2G7, MTR, PSEN2, AFP, MSTN, HLA-DRB1, KRT19, RAI1, VEGFA, CD274, ERCC3, NEUROD1, TNFRSF18, PIEZO2, PYY, RAD54L, HSPA4, ERBB4, TFAM, RPSA, CSF3, TNC, FOXC1, ITGAM, PKP2, ANKRD11, ANKLE2, CDKN1A, PEX1, GLI3, BAP1, RUNX2, CTCF, BAG3, NLRP3, ANKH, SERPINA3, FLNA, VTN, XPA, ABCC2, DRD4, C9orf72, FABP4, OTX2, INVS, APOB, EIF4E, WRAP53, GATA4, ADGRV1, CDH2, FUCA1, SCN9A, PRPF31, LCAT, MEFV, IDO1, MT-CO3, PDX1, LGALS3, CD34, GALNS, SCGB1A1, ASXL1, HTRA2, CDH1, HDAC4, TNNI3, DDX41, LHCGR, RGN, HMGB1, RHOA, DDR1, PTGS2, ADRB1, CAPN3, CASP3, LTA, RB1, ALPP, SGCG, MMP7, EXOSC2, CXCL8, ADCY5, BARD1, PROS1, CAMK2A, CFTR, PKHD1, CNGB3, TYRP1, SLC11A1, DNM1, EIF2B2, KCNE1, HSD17B4, BLK, ANXA5, CRYAB, FANCC, NCAPD3, COL6A1, MTOR, TLR2, FHIT, CHAT, XDH, PDPN, LEP, HLA-DQA1, QDPR, IL7, RAD51, TIMP2, TKT, ITGAL, IFNA1, SPRTN, NTS, CTSK, MSH2, OTC, WWOX, CARD14, NDUFS2, U2AF1, PIK3C2A, GAA, SLPI, JUN, MAPT, RAD51D, SFTPD, LTF, HPRT1, CAPN10, MIF, KANSL1, RGS4, CXCR2, POGZ, CYP17A1, FBXW7, CDH23, NBN, NRXN1, POSTN, HGF, IFNG, TET2, AKR1A1, LIMK1, HSPA9, RPS6KA3, FXN, OXTR, BTK, LRP1, TIMP3, RNASEL, IL10, IGHMBP2, ZBTB16, USH2A, IL13, STAT1, SMARCA4, AHR, NPHS2, VLDLR, EPCAM, GPT, IRS2, IRF5, CHEK2, VCP, NR3C2, GSTT1, COL18A1, AHSG, LBR, MYOC, IFNA2, IL4, GK, REST, CHRNA3, IHH, PRKCA, CDC73, TUG1, SPARC, KCNJ6, CYP2C9, FANCG, IL2RB, CHRNG, PDE6B, RAD50, SPTAN1, TXN, IMPG2, ERBB2, HSD11B2, NIPBL, ACADVL, CSF1R, CDC6, TPM1, IDUA, CTSD, CARS1, PRICKLE1, PTH, PAPPA, STAT5A, GNB1, TGFB3, PON1, FOXO1, FUS, PTPN1, P2RX7, SGCE, COL4A4, SOD1, SPG11, HBA2, TYROBP, SLC19A1, BCL2, CYP27B1, FBXL4, FMR1, LIN28B, CETP, GGT1, BSCL2, CALCA, GRIK2, RAC1, NEK10, DPP6, PER2, ERCC6, POLE, CDKN1C, HP, LTBP4, XRCC3, IFITM5, RELN, KCNQ1, MT-CYB, DVL1, CUL3, CNTNAP2, VWF, HLA-DPB1, CHRNA4, PAX6, CCNO, SOD2, CP, HCN2, ALMS1, DRD2, ATN1, SULT1A1, MRAS, PON2, CSNK2A1, WFS1, FANCD2, XK, GLO1, PIGQ, FST, FGG, ADAM10, APP, PSMB8, ACTB, GJB2, PARN, MT-ND4, NLRP12, DAG1, KRT20, SLC25A22, DRD1, TFAP2A, TRPS1, HAMP, STS, SOX2, RYR2, LHX4, TNFSF11, CAV3, SLC2A2, CHRNA2, FOXM1, CD40LG, JAZF1, PMM2, SIGMAR1, SHH, EPO, OPA1, MEN1, IDE, SPINK1, C12orf43, SDHB, EWSR1, PAFAH1B1, LTBP3, SLC18A2, F8, MGP, NPM1, COL17A1, CEACAM5, CFHR3, SLC6A2, SMPD1, PANK2, TMEM106B, NRAS, CYP11A1, LPA, CTNNA1, IL1RN, CCL24, CNTF, MAOA, ATG5, SERPINE1, CCL11, GABRA1, ATXN8, IGFBP3, PMP22, PRKDC, GJB1, SERPING1, SPN, INHBA, KDM5B, CCL26, CPAP, ITGB2, HERC2, MERTK, SLC6A3, NOD2, ATR, SHBG, EFEMP2, IL1RAPL2, KRT5, NTRK2, PPBP, PLN, CUL7, OR2AG2, NAT2, S100A1, DDIT3, FSCN2, IFIH1, SUFU, PTGS1, NOS2, ELAC2, TSPO, TACR3, FKTN, GSTM1, TNK2, PVALB, UCP3, GHRH, KCNQ3, PGF, SPAST, ERCC8, CTNND2, TGFA, DKK1, GSR, SOD3, CCL2, KCNH2, ACE2, CFHR4, PRF1, TOP2A, FKRP, DMD, EGR2, DMXL2, CDK5, ANOS1, MUSK, POLB, CRYGD, ACHE, CALB2, NFE2L2, CD14, NAMPT, SP1, F9, ACAN, P2RY12, SLC12A1, MSR1, PPARGC1A, PTX3, IFNL3, ANK2, PAX4, GSTM3, TBC1D24, MICA, LAMA2, OPRM1, NTF3, FGF2, FAN1, LAMC2, NPC1, CFHR5, SLC26A2, SMAD6, SLC34A1, ACTA1, TERT, CAMP, ALDH5A1, MBP, CYP2D6, HNRNPA1, CYP27A1, KRAS, TTR, LGALS1, EFEMP1, GNS, CX3CR1, MUC5AC, SCN5A, NDUFA6, CEL, CLN6, ADAR, NCSTN, MYOD1, DHCR7, DIS3L2, DNAJB6, HIF1A, PLAU, FBN1, DDC, KCNJ5, PTPN22, KIF1B, CEP152, GAMT, PCNA, NR3C1, ROM1, MT-ND2, PRKAR1A, GFAP, THPO, SPTBN1, DNAJC21, STK11, VKORC1, NSD1, GLI1, MUC2, RRM2B, RPL36A-HNRNPH2, MT-ND3, HTR1B, MUC16, MC4R, HHEX, IL2RA, CPA6, NR5A1, PALB2, XRCC1, GSTO2, ITGA2, TYMS, PAH, SLC22A5, MBD5, PMS2, SRCAP, CSMD1, GNPTAB, MFSD8, ANO5, POLR3A, NPAS3, SETD2, SOX9, IL33, MTHFR, MSRA, ABCB4, UCHL1, SIRT3, CASP1, PLG, LMX1B, DNMT1, NR2C2, SRC, SCN4A, LONP1, TWNK, MT-ND5, MCM9, NOG, CASK, SALL1, XPC, PDGFRB, BCL6, CRHR1, CNR1, NR2E3, IL6ST, CBS, KCNQ2, DNAI1, SCARB2, PIGA, NPC2, RORA, HSPG2, DES, EYS, BAX, STAT5B, ABCC6, VCAN, CS, OBSL1, CD28, PINK1, F10, EDNRA, SLC12A5, THAP1, HCN1, SMAD4, STX1A, TMCO1, TBX4, GUCA1A, IGF2R, AKR1B1, POMC, HTRA1, FLT4, WDFY3, LEPR, FSHB, ARMS2, AOPEP, COL9A3, FGB, MTNR1B, CHGA, CYP46A1, STAT3, FOXC2, CHD2, CGB3, CYP1A2, BMPR1A, NF1, APEX1, HTR3A, RBP3, DSPP, PSAP, VDR, IGF1, GABRB2, SLC26A4, GTF2I, TAC3, ARID2, PMS1, HLA-G, B2M, CLCN2, GLS, ADRB3, INS-IGF2, SERPINH1, KLK3, GDF5, ATXN2, BIRC5, OLR1, FH, CRH, GRIN2B, FSHR, IGFBP5, PLAUR, LIG4, PPARG, AVP, TREM1, AMH, FOXL2, DNAJC5, HFE, CRP, HSPB1, RARB, MFN2, GAST, FAS, FLT3, VIM, DLG4, TP63, COL1A1, NR1H2, SCN1B, NOTCH1, SAMHD1, CREB1, PBX1, CDKN2B, ATP1A2, KRT14, MTTP, FKBP5, GNA11, PRSS1, RHO, EIF2B4, CDX2, IRS1, TGM2, ACP5, PCDH15, SCNN1A, TGFB1, SLC2A10, IDH2, PKD2, SPATA7, MRC1, FN1, NRL, ARSA, NF2, EPHX1, CASP8, CHMP2B, CHRNA5, CDKL5, PTPN11, RAF1, MMP12, PTEN, CDH5, PLAG1, SEMA3A, B3GALT6, PLA2G2A, STUB1, HMOX1, S100A8, XIAP, VCAM1, BCHE, CTLA4, ESR2, CLN3, CYP2C8, MAF, CFD, TNNT2, POLGARF, ALB, NFIX, OPTN, C3, CDK1, COG2, ECE1, CCR3, SLC25A24, CRYAA, TSC2, PAX2, EGF, SERPINA1, CACNA1C, NOS3, COL4A3, FCGR3A, CCDC8, IL4R, PARP1, DNMT3B, NKX2-5, AIPL1, MYH7, A2M, NEFL, NEU1, CILP, NRG1, NCAM1, SLCO1B1, SYNGAP1, ABCC1, MAPK8, DCN, CENPE, MIP, SALL4, RPL10, ADM, KRT18, GATA1, IGF2BP2, ATP1A3, BACE1, BCR, NAA10, ABCA1, UCP2, NES, HEPACAM, DNAH9, KMT2A, PTPRC, ALAD, MITF, GCLC, KISS1, ABCB11, TNFRSF25, PLEKHA1, CASR, DYSF, BMP2, GDF15, CYP11B1, MT-ND1, STAR, HEXB, MT-CO2, EXO1, SRD5A1, NDUFV1, BMP6, ANG, CD4, FANCL, SCN1A, CRB1, DSG2, GDNF, EED, MYH11, CAT, MME, BGN, PHEX, GBE1, TNFRSF11A, AUTS2, SGCD, C11orf65, MKRN3, DONSON, LAMP2, ERCC2, TGFBI, PDHA1, RBBP8, CSTB, NRP1, C4A, CFB, HRAS, PEX5, RYR1, MAOB, SETBP1, PTCH1, TOR1A, RECK, LIPC, SBDS, ENO2, FEN1, ITGB3, KDR, ALPL, ADAM17, TPH1, JAK1, CLU, ERCC5, GTF2E2, FADS1, APOA2, GPX4, EDN1, TYR, SCN10A, TLR1, BIN1, HTR1A, KL, DOK7, GABRD, PECAM1, TH, EDNRB, MAP2K1, LAMB2, SOCS1, NAGLU, B3GLCT, SYNE1, TRB, PER1, PDCD1, CYP2C19, DYNC1H1, C5, POLR3B, FGF8, SMAD2, ZNF335, CALB1, CLOCK, COL11A1, SLC2A1, NR1I2, SMAD3, VEGFD, MTRR, RARA, APOA1, MSX1, NOTCH2, RNASE3, CD38, FANCE, RETN, HSPD1, IQCB1, BCAP31, VPS13C, TF, REN, MUTYH, HCRT, SELL, IL5, TRHR, SHOX, KMT2D, ICAM1, MED13L, TCF7L2, FLVCR1, OGG1, TFR2, RPE65, GORAB, BMP4, IFI27, CLCNKB, DPP4, SCN2A, F3, CYCS, SIN3A, IGFBP4, ASAH1, CSGALNACT1, KCNB1, NPR2, SMARCA2, HNF4A, SERPINB2, HDAC8, CDK2, BDNF, OCA2, F11, EP300, POC1A, ADD1, TMEM38B, LCN2, BAK1, GABBR2, GLA, FGFR1, PGBD3, UGT2B7, SLC25A12, GJA1, APOH, SLC6A4, PITX2, RAD51C, FANCI, GNE, MMP8, SH2B1, DNM2, FLT1, DYRK1A, MPZ, ELAVL1, ATXN3, XYLT1, MYO7A, KLF4, GRIA1, CD47, CYP21A2, PRKCSH, ELOVL4, PROKR2, C9, CD63, ADIPOQ, MAP1B, NCF1, ARG1, EPHX2, HMCN1, HTT, MAGEL2, FOXG1, DUSP1, VEGFB, GLUD2, DCC, SCARB1, HGSNAT, CTSB, IL23A, CCK, PCDH19, MYD88, HSD17B10, IAPP, GATA3, SOX10, ABCC9, PNPLA3, GMNN, CYP2B6, IREB2, CHD8, PPP2R3C, TERF1, MCM7, MCPH1, GNAQ, CD59, CNGA3, SCO2, GNB3, FANCA, SLC1A2, PCSK1, TP53, MMP2, ALOX15B, LMNA, HELLS, APOD, NOTCH3, GDF11, DEPDC5, PRLR, COL5A1, UBE3A, DGUOK, ATL1, DNMT3A, SLC30A8, TRPA1, FOXP1, CHD7, COL8A1, COL9A2, MB, S100B, GAD1, IL1B, OR2AG1, SMC1A, TLR4, TARDBP, GPX1, POLR1C, MPO, ERBB3, IBSP, ACTG1, DAO, ORC4, ANGPT2, KMT2B, G6PC1, GCG, AFF2, HSPA8, THRA, RTEL1, CXCR3, DCTN1, GALK1, EYA1, WNT5A, MAP2K2, FABP2, SST, SPP1, SMARCB1, CREBBP, HSP90AA1, TBL1XR1, PLCB1, DNAJC13, HJV, EIF2AK3, MYH6, DBH, TNFSF13B, PLAT, CCL3, TNF, ABHD12, CXCR4, TREM2, EXT1, FGFR2, BRCA2, F2R, MAPK14, HSD11B1, SH3TC2, GJB6, IRF6, APOA5, TERF2, MAPK10, MLXIPL, ASPM, H2AX, SCNN1B, AQP4, ATM, HTR2C, CYBA, ATP13A2, L1CAM, GRIN1, FLG, CD79A, VHL, RS1, GCH1, MT-CO1, AGTR1, BCL2L1, F7, COL4A5, TBK1, CCN2, RNASEH2B, COL4A1, PCNT, NSUN2, ODC1, CYP11B2, C5AR1, GAPDH, STAT4, ABCA3, KCNE2, TOP1, MSH6, STN1, CD36, GCKR, H1-4, TBX1, PCSK9, HNF1B, NPPB, PTH1R, FCGR2A, HMGA1, ITPA, CDKN1B, NTRK1, APC, FANCF, SYT1, CXCL13, ATXN7, HSPA1A, ARID1A, IL2, PROM1, B4GALT7, TNFRSF11B, MT-ND6, PPP1CB, NPHS1, DICER1, UCP1, APOE, IL18, PF4, APOC1, IGF1R, POLG, TPMT, BECN1, GOT2, KCNMA1, POLD1, PYCR1, DST, ACE, RUNX1, ADRB2, KNG1, SMAD7, TBR1, ABL1, ADH1C, TLR7, STXBP1, AMBP, PEX2, COMP, IRF1, EHMT2, RSPH4A, SERPINF1, ENG, IL15, SCGB3A2, SYNJ1, MMP1, PPT1, ZEB1, IDS, PIGT, UGT1A1, SRD5A2, SLC2A4, PLA2G6, UMOD, CYP1A1, IGFBP2, LSM11, NKX2-1, DNAJC30, BEST1, AQP1, CFP, INSR, XRCC2, AKT2, CYP1B1, TLR9, TGFBR1, SPR, CDKN2A, IL6, HLA-A, MYC, NEB, CYP3A4, CHRNA7, ADAMTS13, WT1, GH1, HBB, SLC1A3, ATP7A, ADNP, RFC1, MYL2, SNCAIP, BRIP1, STX1B, GSN, GALT, LDLR, ELANE, CCR2, CASP9, ADA2, CLN8, CRX, SPG7, ADORA2A, GDAP1, KCNT1, FOXN1, ABCA4, BSG, COL2A1, IL1A, INS, KRT10, IVL, ROS1, APPL1, CGA, RIT1, DMPK, BANF1, PDGFB, RPA1, THBD, TFF1, CTSG, NDRG1, GRM7, GRIA2, IGF2, MPL, CNR2, THBS1, BBS1, SGSH, CST3, CYP19A1, RPS6KB1, AIRE, LIF, PER3, JAK2, ITGB1, IL3, GHRHR, MYBPC3, CPLX1, SMO, FTL, CHRNB2, TTN, APOA4, FBLN5, VSX2, CPT2, CYLD, DDB2, NFKBIA, EHMT1, COL7A1, GP1BA, RPS27A, GNAO1, GFRA1, NGF, YY1, PDGFRA, GHRL, BBS10, CD44, GLB1, NFKB1, MYH9, SGCB, CALR, HLA-C, RTL1, RXRA, ALDH18A1, PRNP, COL5A2, PABPN1, SLC32A1, IFT140, SNAP25, MT-ATP6, IFNB1, CD40, SLC6A1, VEGFC, EFHC1, GABRG2, AGER, GBA1, TFRC, RASSF1, IDH1, CANT1, SNCA, PPARA, COL11A2, HBA1, IL1R1, GRB10, CDT1, SERPINB4, MRE11, GNAS, GRIN2A, TMEM67, LRRK2, APOC3, ASXL2, SMN1, KCNJ2, TEK, BRCA1, G6PD, CXCL10, FOXO3, CLN5, KCNJ11, H2AC18, ASS1, KMT5B, IMPG1, NR4A2, OTOF, SCT, PHOX2B, SOS1, RAX2, CYP2E1, ADAMTS9, CTNS, PGR, SERPINC1, FAAH, PRTN3, TTC21B, S100A12, ZEB2, MLH3, CEBPA, CXCR1, NOS1, WRN, RSPH9, GTF2H5, RNASEH2A, ASTN2, FOXA2, PSEN1, ATP6V0A2, ATXN1, BGLAP, LRAT, CXCL12, ABCB1, HMGA2, JAG1, TNFRSF1A, SATB2, VIP, TSC1, MYB, PIK3R1, IKZF1, FANCM, KIT, EZH2, PLP1, PIK3CG, JUP, DRD3, ABCD1, KRT1, VPS13B, NR1H4, ANK3, GUSB, SLC12A3, FGA, CHRNA1, NDUFS4, RRAS2, SKIC2, LMNB1, BNC1, NPY, HAVCR2, TNFRSF10A, SDHC, CXCL2, TLR3, EPM2A, PTK2B, CCND1, PNPLA6, KCNJ8, SURF1, CALCR, TPO, RSPH1, FTO, TAF13, TG, MBL2, FOS, MECP2, MSH3, HLA-B, CYP3A5, SOST, HCN4, PRKAG2, SETX, LOXL1, AIP, KLF11, SHOC2, IL7R, MEF2C, ALOX5, MMP14, PRKAB2, SNRPN, XRCC4, SQSTM1, CCND2, ANTXR1, KCTD7, SLC17A5, MKI67, MLH1, TGFBR2, ADH1B, CCR5, CD46, ATRIP, SIRT6, IL12B, ABCG2, RECQL4, POU1F1, TYMP, TIMP1, RPGR, RDH5, NGFR, ACVRL1, SYP, KITLG, RET, GLI2, THRB, SPTLC1, MAPK3, C2, TJP1, CFHR1, FLNB, GPHN, RDH12, TWIST1, CCL4, ERCC1, RNASEH2C, CEP85L, FASLG, LRP5, AGRP, CRIPT, IFT172, MAPK1, BLM, TGIF1, CCKBR, POLH, DSP, GC, PTHLH, GALC, PQBP1, GHSR, INHA, CDKAL1, APC2, S100A9, CCR6, MMP13, GAL, TOMM40, SLX4, ERCC4, BRAF, NCAPD2, ELN, MMP3, HADHA, ATP7B, EDN3, CFH, FOXP3, FIG4, SCN8A, F2, GSK3B, MYCN, CDK4, TBP, KCNJ1, PICALM, MC1R, SREBF1, HBG2, MC2R, PRKG2, PARK7, IL12A, CTNNB1, IL17A, CTSA, SMARCAL1, IL23R, KCNA2, SETD5, SOCS3, PNKP, POU5F1, XRCC5, ABCA7, ROR2, FLCN, ALS2, KDM6A, RNF135, PHB1, MVK, ITGA2B, EXT2, GATA2, COCH
Column: 12672_2024_1670_MOESM1_ESM.xlsx-Table_1-Supplementary_Data_List_of_selected_Aging-related_genes

Genes (431): CDH1, CCR3, DPP4, TG, RORA, SMAD3, AKT1, FAS, CCL11, CCL24, F3, CXCL1, CD44, FRAS1, IRF1, IL11, TLR9, CSF3, IL1RN, DNAH11, IL2, XDH, HLA-B, STK4, IL7, DNAH5, TLR6, ORM2, CHST4, TRPV1, TF, IL23R, CXCL5, HP, NLRP3, CFAP298-TCP10L, ADIPOQ, CDKN2A, CCR6, DNAAF6, TGFB1, ADA, ITGAM, IFNB1, SAGE1, MEF2D, CCL1, CAT, CD4, CTSG, MMP1, PTPN22, TLR5, ANGPTL2, PDCD1, NME5, IL12B, CCL18, FOXP1, NOX1, TLR2, DNAI2, KLRB1, STK36, RSPH9, CCL4, RPGR, IVL, IL2RB, IL18R1, HNMT, IKBKE, SIRT1, PPARG, FREM2, ITGB2, DRC4, APOE, GHRL, TIMP3, CX3CR1, AICDA, ALB, MMP12, STAT1, SFTPD, RASSF1, NEK10, TNFRSF1A, IL18, IL22, ADRB2, MUC7, CCL7, MMP8, PF4, ICOSLG, FOXP2, CCDC40, SLC29A3, SCGB3A2, ELN, AIRE, DEFB4A, LEP, TP73, INS, LCN2, IL12RB1, EDN1, NFKB1, TTC14, BRCA2, CALCA, CXCL6, SPN, MPO, IL3, SAMHD1, GAS2L2, SOCS3, MIF, HMOX1, FMNL2, CCL3, FLG, DNAH1, CD8A, STAT3, KLRC4, YWHAQ, ATG16L1, EPRS1, MMP13, LRRC56, TNFRSF18, MYO9B, TLR3, CD80, TIMP1, EGF, PRTN3, LGALS1, DUOX2, SLC17A9, PLAUR, CHIT1, S100A9, IL6ST, DEFB1, IL7R, HLA-DRB1, CXCR2, CCR1, ODAD3, HIF1A, FN1, ATF6, HYDIN, SELE, IL12A, RSPH1, C4A, PON1, CCL20, NR3C1, ZMYND10, TPO, LTA4H, CXCL3, NOS2, HLA-DQB1, PLA2G6, PON2, DUSP1, NOD1, TNFRSF1B, CCL26, CARD11, CD28, RNASE3, STAT4, HSPA4, NAMPT, IL17F, MYD88, CTLA4, CXCR5, MUC5AC, KAT6B, FGF2, IL2RA, NGF, IL9, MADCAM1, CXCL9, HMGB1, PTGS1, PYY, CDH5, POLR1C, DRC1, PTPN2, CDCA7L, BMP6, TLR4, IL33, TACR1, VIP, TTC7A, ODAD1, TGFA, TRPA1, HSPA5, SERPINB4, CCR5, DNAAF19, CCL19, NCF2, CXCR1, SPP1, PLXND1, IL17A, NOS3, TAC1, SERPINE1, RAC2, C3, PRKAR1B, VCAM1, IL10RA, FSCN1, SNX9, JUN, IKBKG, EGFR, TERT, TNF, THBS1, KCNT1, GSTP1, MBL2, IL4, IFIH1, FGF10, IL10, MCIDAS, TTC12, CRP, RETN, CXCL12, TSHR, ADA2, MUC1, TNMD, PECAM1, CXCL8, IL1B, FKBP5, STAT5B, TWIST1, DOCK8, DNAAF4, NFE2L2, MMP3, CD86, MAPK8, CASP1, NOD2, SHBG, PSTPIP1, RAG1, LAMC2, IL6R, DNAJB13, NLRP1, CFAP300, DNAH9, LRBA, DNAI1, IL6, FGF7, CCL21, PLG, CCNO, MMP9, MLH1, CYBC1, DYNLT5, CP, PTGS2, TREM2, CYBB, SPAG1, HLA-G, TTR, CCL13, IL1A, GZMB, CX3CL1, PIH1D2, HLA-DQA1, SELL, NTRK1, NR4A2, MUC5B, IFNGR1, CHI3L1, CSF2, IGF1, DNMT1, CXCL13, TREM1, IL1R1, CCL5, CCR2, TLR7, MZB1, F2RL1, VDR, CYBA, MTHFR, TBX21, TFF1, COL6A2, RELA, JAK2, CCL2, IL13, S100A12, FOXP3, NTN1, VEGFA, CXCL11, NME8, MEFV, NCF1, CCDC39, PLA2G4A, IL37, CCR4, BGLAP, NCF4, RARRES2, S100A8, CDH13, STAT5A, AR, CXCR3, RSPH4A, ATM, IDO1, CCL8, CD40LG, ODAD2, IL23A, ODAD4, UBAC2, LTF, DRC2, TNFSF15, KRAS, CCR7, CXCL2, FOXJ1, DNAL1, DNAAF3, CCL25, SELP, MRC1, APC, SERPINA3, CD247, DNAAF5, NLRP12, SERPINA1, FEN1, TIMP2, TGFBR1, ICAM1, APEX1, DNAAF1, ERAP1, RPS19, CCL22, TP53, KLRK1, TNFAIP3, LTA, ACE, PLA2G2A, MMP2, DNAAF11, STAT6, DNAAF2, IL15, CAMP, CXCL10, PLA2G7, CFAP298, CXCR4, TBXA2R, MAPK14, PPBP, PDE4A, CD14, IFNG, ELANE, MUCL3, RSPH3, ALOX5, CEBPB, MGMT, CFTR, ENTPD1, ITGA4, PTGER2, TGM2, CD40, CCL17, ITGAL, IL17RA, TNFRSF11B, AGRP, PARP1, HSPB1, IL5, TLR1, LRRK2, TNFRSF25, SOD1
Column: 12672_2024_1670_MOESM1_ESM.xlsx-Table_2-Supplementary_Data_List_of_selected_Chronic_Inflammation-related_genes

Paper: PMC11655766
